Paper: PMC9304357
Source: Rummagene, which extracts columns of genes from supplementary tables. Genes are given as human symbols even where the study used another organism, and not in the table's order.

Column: 41598_2022_16661_MOESM1_ESM.xlsx-variant_list-Unnamed_1
Caption: variants were independently interpreted based on the 2018 HL-EP guidelines7 (Fig. 1 and Table **S1**)  Supplementary Table S1
Genes (51): ACTG1 ATP1A3 CDH23 CLCNKB CLDN14 COL4A3 COL4A4 DIAPH1 EFTUD2 EYA4 GJB2 GJB3 GRHL2 GSDME KCNQ4 LOXHD1 MCM2 MPZL2 MYH14 MYO15A MYO6 MYO7A NF1 NLRP12 NLRP3 OPA1 OTOA OTOF OTOG PDZD7 PEX26 POU4F3 PTPN11 PTPRQ SIX1 SLC26A4 SLC26A5 SMPX SOX10 SOX9 STRC TECTA TJP2 TMC1 TMPRSS3 TMTC4 TPRN TRIOBP USH1G USH2A WFS1

Column: 41598_2022_16661_MOESM3_ESM.xlsx-Oza_et_al_2018-Table_S6_The_interpretations_of_51_pilot_variants_of_nine_genes_using_the_2015_ACMG_AMP_and_2018_HL-EP_guidelines
Caption: guidelines and compared these results with those of the present cohort (Tables S5 and **S6**)  Supplementary Table S6
Genes (9): CDH23 COCH GJB2 KCNQ4 MYO6 MYO7A SLC26A4 TECTA USH2A

Column: 41598_2022_16661_MOESM2_ESM.docx-0-Gene
Caption: (38/169) of variants were upgraded in the classifications of the 2018 HL-EP guidelines (Table **S2**)  Supplementary Tables
Genes (17): CDH23 CLCNKB COL4A4 GJB2 GSDME LOXHD1 MYO15A MYO7A OTOF OTOG PTPN11 SLC26A4 STRC TMC1 TMPRSS3 TRIOBP USH2A

Column: 41598_2022_16661_MOESM2_ESM.docx-1-Gene
Caption: (38/169) of variants were upgraded in the classifications of the 2018 HL-EP guidelines (Table **S2**)  Supplementary Tables
Genes (10): GJB3 GRHL2 MYO15A MYO6 NLRP3 OPA1 OTOA PTPN11 TRIOBP USH2A

Column: 41598_2022_16661_MOESM2_ESM.docx-2-Gene
Caption: (38/169) of variants were upgraded in the classifications of the 2018 HL-EP guidelines (Table **S2**)  Supplementary Tables
Genes (6): ATP1A3 COL4A4 EFTUD2 NLRP3 OPA1 PTPN11
